Source: Rummagene, which extracts columns of genes from supplementary tables. Genes are given as human symbols even where the study used another organism, and not in the table's order.

Genes (80): ABCA1, ABCG1, ACVR1B, AGRN, AKAP7, ARG1, CCDC24, CCM2, COL8A2, CRIP2, CRYBG1, CWF19L2, CXCL10, DDX60, DENND6B, DHX58, DLG4, DTNA, ELANE, EPSTI1, FBF1, FUNDC1, GHSR, GPC2, GSDME, HERC6, IFI44, IFITM3, IRAK1, JPH4, KLRB1, LRIG3, LYNX1, MASP1, MRTFB, MX1, MYBL2, MYLIP, MYLK, NARF, NQO1, NRGN, NTHL1, OAS1, OAS2, PARP14, PDLIM1, PIGQ, PLCB3, PNRC2, PPBP, PROS1, RAB38, RIGI, RIPOR1, RNF152, RPH3A, RSAD2, SCX, SH3BGRL2, SHISA5, SLC6A4, SMCHD1, SNX10, SNX30, SPRYD3, TAX1BP1, TFPI, TMEM156, TOM1L1, TPM4, TRIM22, TRIT1, TSPAN32, UBE2L6, USP20, ZBP1, ZC3H3, ZNF524, ZNFX1
Column: peerj-12-16975-s001.xls-venn3_STZ_hcvscontrol_hc_STZvsc-gene_name

Paper: PMC10893863
